Paper: PMC3022651
Gene lists read by software from the paper's tables and supplementary files (Rummagene). Names were converted to human gene symbols, whatever the organism studied; row order is not kept.

Column: 1752-0509-4-175.nxml--Genes
Caption: change information in BAIR fat-fed mice and human with obesity are shown in Table **4**  The fold change of co-expression genesNNATGSTT1CCDC80HFESOD3NPDC1AQP1EBF1SNCGLGALS12SLC6A13HEBP1NPR3RAD50H6PDHTRA3ART3CAV1AOC3ANXA6CXCL9JUPBLCAPFZD4SULF2CD151MAP1LC3AEPN2
Genes (28): CD151 AQP1 EPN2 NPR3 GSTT1 HFE SOD3 CCDC80 CXCL9 EBF1 ANXA6 JUP ART3 HEBP1 FZD4 NNAT SNCG RAD50 BLCAP NPDC1 H6PD MAP1LC3A HTRA3 SLC6A13 LGALS12 CAV1 SULF2 AOC3

Column: 1752-0509-4-175-S2.XLS-GSEA_Yes_mice-GSEA_on_Kegg_with_FDR_0_05_Core_enrichment_gene_regarding_to_Nnat
Caption: (FDR < 0.05) in at least two of the four mouse WAT datasets (Table **2**)  Additional file 2SupplementaryTable5  Click here for file
Genes (645): GALT ACTN1 SPRY1 RPS24 ATP6V0B PSMA7 BUD23 CXCL9 ACTG1 GAA ALDH2 PLAT CTH ADSL COL4A2 AACS PLCG2 ADCY3 CCR2 MTMR1 JAM3 PTEN CBR1 SYK CD55 BCKDHB INHBB COX6B1 RAPGEF3 HK2 ALDH4A1 HMGCL COL1A1 ADSS2 CANX MGST1 INPP5D GALK2 DDHD1 F11R PTPN6 NDUFS3 ACAD9 FYN CYC1 RPL26 HEMK1 NDUFA10 TSHR MDH2 ATP6V1H PTPN11 OPLAH UGP2 ATP5MC2 TAP1 PCK1 ENO1 RDH11 LDHB MCCC2 ASPA NDUFA7 RPL39 ALDOA CCDC6 GSTZ1 BCL10 CCL11 IVD GPT2 CCL19 JAK3 PPARG TUBB3 ATP5PB PSMD6 EHHADH ATP6V1G2 RPL12 SDHA NDUFA13 CREBBP CXCL12 GOT1 ALDH3B2 NDUFA8 NR3C1 C1QA NCK2 MGLL RPL32 PCCA RARS1 NDUFV2 GNAI2 HSP90AA1 SCD ACTN4 MAPK12 CAV2 RPL31 APLNR CYP2E1 PSMC2 PSMB1 UQCRQ TPM3 NDUFS6 THRA VTN RPL19 RPS20 CLDN5 STAT5A PRDX6 PFKP EDNRB GPX3 NRAS PSMD2 GTF2E2 PSMD1 RFX5 ITGB1 LEP RPS2 ATP6V0D1 IGF1 CCKBR IFI30 FLT1 METTL6 MLYCD RAC2 NDUFB9 SEPHS2 B4GALT2 ATP6V0D2 DGAT1 SDHB ATP5F1A TGFB3 SUCLG2 BMPR1A CLDN15 NDUFA5 PTGER3 RDH14 ACSS2 YWHAZ GPAT4 CD47 RPL13 HSD3B7 TSPO BRAF GLO1 PPA1 RPS21 RPL13A TFG MGST2 ASRGL1 NDUFA2 IDH3G DDIT4 PTGES RPL18A LGMN UQCRC1 AGPAT2 MAOB PDGFRB NDUFA3 TNXB ATP5MF LAMA2 RPS18 HADHA NDUFB3 FABP4 DARS2 BLNK MMP2 PSMA1 SDHD CAPN2 PTGER1 TLN1 RPL36AL AHCY RPS8 RPS9 ACAT2 CBS NDUFB6 NDUFA9 PAPSS2 PRMT3 DLD UQCRC2 VWF PSMD13 PLA2G6 ERO1A GALM UQCRFS1 JAK1 BCAT2 RXRG TUBB6 TMLHE GSTM5 GTF2F1 RPS3 PIK3R1 GSTA3 OAT XIAP LDHA PSMA2 CS COL1A2 CXCL1 ACADSB PDHB ATP5PD COL5A3 GTF2H3 RPL7 PSMB3 NDUFA1 CTSB PSMA5 RPL28 TAF12 GGT7 RXRA GALR3 C2 STAT6 ACLY RPS28 UQCR11 EPHX2 RPL41 ATP6V1G1 SDC2 PTK2 LAMA4 PFKFB1 ASNS SEC61B HAGH COX6C NDUFA11 PHPT1 ACO2 RPS26 CRAT AGTR1 COL5A2 PKM PDIA4 NFKBIA VIM HSPG2 ENO2 HTR5A P4HA1 PPME1 CCL5 NDUFS2 NDUFS4 CSF1R GSTK1 AARS1 LAMC1 COXFA4 COX7A2 CCND3 NDUFV1 RPL11 MAP2K1 PMM1 ACSL1 NDUFC1 INMT PF4 IL5 C1S CSF1 NDUFAB1 IL6ST ALDH5A1 ARPC5 DLST TP53 TSC2 MAPK8 ACAD8 OXCT1 ATP5F1E IL4R TNFRSF1A GABBR1 JAK2 ACYP2 ECHS1 CD99 NDUFS7 PLCG1 MAPK1 TFPI PIK3R2 ECI2 ADAM17 SERPING1 CD36 GTF2B MGST3 COX5A PSMA3 NDUFB8 CYP27A1 EGFR GPAM ABAT HIBADH NOS1 GAD2 ICAM1 MCCC1 ROCK1 RPSA FNDC1 NDUFA6 RPL37A DGKD COL4A1 ACYP1 MTOR C1QC GSTM1 EIF4EBP1 ADH1A COX5B CTSS IL18 ATP5PO ATP5F1C ADORA2A HIBCH S1PR3 MRPS7 THY1 PTGS1 FAU OSMR ZYX ACSL3 COL5A1 ADCY9 CCL8 ATP6V0A2 SPRY2 SCP2 ECI1 MMP9 GPT HACL2 HSD17B4 ATP6V0C ATP6V1E1 RPL21 CCND1 CTNNA1 SDC3 ARF5 NDUFA12 P2RX1 TUBB4B IKBKB PXN CDC42 GSTM2 PSMA6 COX6A1 GPX4 IL2RG PTGES2 GPR50 PDHA1 NDUFS5 COL4A6 LAP3 ATP6V1C1 ALDOC PPA2 CAT HTR1D DGAT2 NDUFB11 COX17 RPS15A CSF2RA COX6A2 AKT2 SEPHS1 ATP5MG COL6A1 GRHPR MAT2B PTK2B ITGA1 ATP5MC1 PRMT7 ADIPOQ HK1 MC5R HNMT MAS1 COX4I1 ACVR1B RPL14 SORBS1 JAM2 IL10RB CLYBL RPL36A CCL24 ATP6AP1 SEC61G PNPLA3 NUCLEOLIN AOC3 GTF2IRD1 TAF2 LAMB2 AGPAT3 DAG1 CDH5 MCEE STAT5B LTC4S GLB1 RPS25 UQCRH C1QB ACTB PFKM MDH1 PCCB ASL CAD RAP1B GSTA4 IDH3A AUH PRMT5 PIK3CA CREB1 IL15RA FN1 ATP6V1A RPS7 COX8C DLAT COX15 UQCRB CD14 EPOR RPL8 PSMA4 SLC27A1 RPS11 RPS6KB1 BIRC3 ATP5F1D PAPSS1 SOCS4 LTBR ACACB ASS1 CALR PFKFB3 MMUT KDR ADRB3 PSMC3 RPS10 GALE LCMT2 RPS3A PSMB6 GGT1 PSMB4 TCIRG1 RPL23A PSMB5 NDUFB5 BDH1 PFKL PRMT2 MAP2K4 TPI1 MSN TLR4 SIPA1 ARF1 MYL9 ATP6V1F OGDH NDUFB10 ADH5 COL3A1 ACO1 PPP3CA SDHC TAF13 ARF6 COX8A C1R GNAI1 PSMB2 RPL10A COX7B NSD1 WARS1 CYBB RPL22L1 NDUFB2 DBT ATP5PF ILK GLUD1 VEGFD S1PR2 CFB NARS1 AK1 NR1H3 RPS16 PSMB7 PDIA3 VEGFB SUCLG1 ATP6V1B2 ATP6V0A1 C3 SERPINE1 TYK2 RPL35A HARS2 RPL18 TBPL1 ATP5ME CPT2 MAPK9 PRPS1 SETD7 ACAA2 ACADL RHOA STAT3 ACADS ARF3 ACADVL RPS23 F13A1 SEC61A1 RPS5 RPL37 GOT2 PGM2 KRAS IDH3B CHUK F3 RPL6 DHRS4 PIK3CB PIK3CD GHR COX7C FOS BCKDHA ACADM NDUFS8 ALDH7A1 TAF9 ATP5F1B ACAT1 ROCK2 THBD HADH GSTT1 SOCS3 SLC27A4 IFNAR2 NFYA MYC RPL27A PSMD12 ALDH6A1 THBS3 NDUFS1 RPL35 ACOX1 DBI VASP ATP5MC3 RAC1 ULK2 PTGER4 RAPGEF1 RPL3 JUN GTF2F2 ADHFE1 IL1R1 RPS27 COL6A2 TUBB ATP6V1D NDUFB4 NDUFB7 GCDH NFX1 GALK1 SEC61A2 PLA2G12A CAV1 AFDN MAPK3 ACSS1 ALDH3A2 PYCR3 AOX1 ITGB5 NFKB1 HSPA5 STK11 ARF4
